Source: Rummagene, which extracts columns of genes from supplementary tables. Genes are given as human symbols even where the study used another organism, and not in the table's order.

Genes (126): AASS ACLY ADHFE1 AIMP1 ALDH18A1 ANAPC10 ARPC3 ATP5F1B ATR BIN3 BRD8 BUD31 CACTIN CAD CCNC CCNH CCT2 CDC42 CDC73 CHMP7 COPE CPOX CTR9 DCP2 DENR DMC1 DNAJC2 EIF3A EIF3E EIF3I EIF3M EIF5B ELOC ELP6 ERCC3 FA2H GPN3 GPS1 GTF2F1 GTF3C3 HIRA HSPA14 HSPA5 HTATSF1 IDH3G IWS1 KMT2E LRRC57 MED1 MED22 MED4 MED7 MYBBP1A NFYC NIT1 NMD3 NUCLEOLIN PAF1 PAICS PCID2 PGLS PHF12 PMS1 PNKP POLH POLR1H POLR2C PRDX2 PSMA4 PSMB1 PSMB2 PSMB7 PSMC1 PSMC3 PSMD1 PSMD11 PSMD12 PSMD14 PSMD2 PSMD4 PUDP RAD1 RNASEH2B RPL13A RPL23 RPL24 RPL27 RPL28 RPL9 RPLP0 RPLP2 RPS10 RPS11 RPS17 RPS23 RPS25 RPS3 RPS8 RTF1 SCAF8 SET SF3B2 SIN3A SMARCAD1 SPR SRSF2 SSRP1 SSU72 SUPT16H TADA3 TAF4 TERF1 TERT TKFC TOMM70 TREH TRNAU1AP TTF2 TXNL1 UBE2G1 UBE2J2 UCHL5 USP14 VCP XRCC3 ZCCHC7
Column: 41598_2017_9722_MOESM5_ESM.xls-Sheet2-Human_Ortholog_for_Protein_1_Supplementary_Table_4
Caption: predictions and their human orthologues, if available, are given in supplementary table (supplementary Table **S4**)  Predicted bridge proteins in S. pombe linking to GR, and their human orthologues

Genes (100): AHSA1 ALDH4A1 ARFGAP1 ATIC ATR BIN3 CCNC CCNH CDC37 CKAP5 CLPB COPS2 CXXC1 DDX3Y DNAJC11 DNAJC17 DNAJC2 DNAJC7 DNAJC8 EDF1 EEF2 EIF3A EIF3B EIF3E EIF3G EIF3I EIF4B EIF5B ELOC ERCC5 GPS1 HIRA HSPA14 IDH3G KARS1 KDM1B LRRC57 MED1 METAP2 MGLL MYBBP1A NFS1 PCID2 PHF12 PHF3 PITHD1 PKMYT1 PPM1L PPP5C PRDX2 PSMA1 PSMA2 PSMA3 PSMA5 PSMA6 PSMB3 PSMB4 PSMC1 PSMC2 PSMD1 PSMD12 PSMD13 PSMD14 PSMD2 PSMD3 PSMD6 PUS1 RABEPK RPL17 RPL19 RPL23 RPL27 RPL27A RPL37 RPL4 RPL7A RPLP0 RPLP2 RPS15 RPS17 RPS23 RPS25 RPS8 RUVBL2 SEC63 SKP1 SMARCAD1 SND1 SQOR SSRP1 STIP1 TALDO1 TERF1 THNSL1 THOC1 TIPRL TOMM70 UBE2G1 UBE2G2 VMA12
Column: 41598_2017_9722_MOESM5_ESM.xls-Sheet2-Human_Ortholog_for_Protein_2
Caption: predictions and their human orthologues, if available, are given in supplementary table (supplementary Table **S4**)  Predicted bridge proteins in S. pombe linking to GR, and their human orthologues

Genes (10): CLPB DNAJC2 EIF3A HDLBP PRDX2 PSMC2 PSMC4 PSMD2 RPLP0 VCP
Column: 41598_2017_Article_9722.nxml--Human_Ortholog
Caption: GRα co-precipitated proteins, and predicting direct and indirect GRα interactions, as shown in Table **1**  GR co-precipitated proteins with predicted direct GR bindingHSP90AA1|HSP90AB1CLPBDNAJA1|DNAJA2|DNAJA4DNAJC2NONEEIF3CL|EIF3CEIF3APSMC2PSMC4PSMD2VCPRPLP0HDLBPPRDX2

Paper: PMC5608759
